Paper: PMC12630906
Gene lists read by software from the paper's tables and supplementary files (Rummagene). Names were converted to human gene symbols, whatever the organism studied; row order is not kept.

Column: 41598_2025_Article_24625.nxml-Table_4-PI3K_AKT_pathway_type
Genes (8): AKT1 EGFR FYN GRB2 LCK PIK3CA PIK3R1 PTPN11

Column: 41598_2025_24625_MOESM1_ESM.pdf-1-Protein
Genes (6): AKT1 EGFR ERBB3 FYN GRB2 LCK

Column: 41598_2025_24625_MOESM1_ESM.pdf-2-PIK3CA
Genes (17): BAD CDKN1A CDKN1B CHUK CREB1 GSK3B MAPK1 MAPK3 MDM2 PIK3R1 PPP2R5D PTPN11 RHOA RPS6KB2 SRC TP53 TSC2
